Paper: PMC11699195
Source: Rummagene, which extracts columns of genes from supplementary tables. Genes are given as human symbols even where the study used another organism, and not in the table's order.

Column: 41467_2024_54132_MOESM1_ESM.pdf-0-siRNA
Genes (10): ALG9, DDOST, DPAGT1, MGAT4B, MOGS, PGM3, PTEN, RETREG1, RPN2, STT3B

Column: 41467_2024_54132_MOESM1_ESM.pdf-1-Gene
Genes (11): ALG9, B3GNT3, CD274, DDOST, DPAGT1, MGAT4B, MOGS, PGM3, RPN1, STT3A, STT3B
